Gene lists read by software from the paper's tables and supplementary files (Rummagene). Names were converted to human gene symbols, whatever the organism studied; row order is not kept.

Genes (5): HSD11B1 NOS1 NOS3 NR3C2 PPARA
Column: pharmaceuticals-18-00516.nxml-Table_6-Protein

Paper: PMC12030748
